Paper: PMC5124952
Gene lists read by software from the paper's tables and supplementary files (Rummagene). Names were converted to human gene symbols, whatever the organism studied; row order is not kept.

Column: srep37392.nxml--Sample
Caption: was 6 out of 13, and the list of point mutations is summarized in **Table 2**  List of point mutations identified by targeted sequencing in both CTCs and tumor samplesTumorTP53EGFRATMSMAD4METFGFR2FGFR3ALK
Genes (8): ALK ATM EGFR FGFR2 FGFR3 MET SMAD4 TP53
